Source: Rummagene, which extracts columns of genes from supplementary tables. Genes are given as human symbols even where the study used another organism, and not in the table's order.

Genes (6): DMD, DMPK, HTT, SMN1, TNFRSF14, WFS1
Column: mmc2.xlsx-Tableau_Excel-Phenotype
Caption: the cell type, genotype, the phenotype, the time, and condition in culture is provided (**Table S1**)  Table S1. Metadata concerning samples experiments, related to Figure 2 and STAR methods

Paper: PMC8271161
